Paper: PMC12311841
Source: Rummagene, which extracts columns of genes from supplementary tables. Genes are given as human symbols even where the study used another organism, and not in the table's order.

Column: CTM2-15-e70424-s001.pdf-6-Unnamed_7
Genes (17): TAF4, IBTK, XPO7, TRPM6, ADAMTSL1, PLCB1, CELSR1, DCP1B, PTPRT, PDCD1, ZBTB8B, XPR1, HELQ, LRP1B, FARS2, RETREG1, TRIO

Column: CTM2-15-e70424-s001.pdf-11-Unnamed_7
Genes (21): NXPE3, KIAA0825, DDAH1, RBL1, XRN1, CTNNA2, DGKZ, SMYD3, PAK1, COL13A1, TRPM3, ZNF804B, CDH12, DOCK1, NTF3, DLG2, XPNPEP1, PLA2G2C, EYS, RSPH14, TMPRSS11D

Column: CTM2-15-e70424-s001.pdf-16-EMX2-like
Genes (61): CCNA2, HP, SGPL1, DDX17, ADGRG6, DNMT3L, APOC3, SYNPR, SERPINA1, TMEM9, MLLT6, TERT, APOE, MSRA, PI4KB, ALB, A2M, GAPDH, EPAS1, PCYT2, PPFIA2, RPL7A, IRAK2, ASGR2, FGG, AHSG, GPR180, PCK1, REV1, GLCE, COPA, C3, BHLHE40, NCOR2, ERRFI1, SACM1L, KMT2B, DNAJC7, HLA-B, PDE3A, NR3C2, MAPK1, SMARCD1, UBE2M, DNMT1, RYBP, SLC6A1, TPT1, PRKAB2, MYH10, FTL, CYP3A4, NTRK2, LEMD3, P4HB, ATP13A4, APOA2, ALDH1L1, U2AF2, NONO, SMAD9

Column: CTM2-15-e70424-s001.pdf-17-ATP5I
Genes (54): AUTS2, KIF13A, PLXNA4, RPS28, FN1, TERT, COX7A2, ADRA2A, PHC1, SMAD5, IGF2BP1, FRAS1, MED13L, UPF2, SLF2, CNTN6, PGGT1B, FLT4, AHSG, PHACTR3, GTF2I, PIK3CB, MYH1, CCNA2, ALB, GNPDA1, SLC45A1, CLPTM1L, MLLT11, CLIC1, PMP22, SOD2, LINGO2, KMT2B, APOA2, TRIR, AMBP, GOLGB1, ERN2, RAP1B, SNAP91, ORM1, ALG10B, PLS3, OR4F6, GRHPR, TPT1, CYP2C8, PRC1, RHPN2, MREG, FAM20C, RABEPK, CCNE1

Column: CTM2-15-e70424-s001.pdf-18-IZUMO3
Genes (44): XK, CCZ1B, TECR, ATG4C, MSRA, FOXB1, UBAP2L, DPP10, CAMTA1, TTLL9, ZNF652, SLC28A1, TC2N, MISO1, ZNF512B, FN1, FBLN5, THRAP3, C1GALT1, MED30, DDX54, ATP2A1, ZNF467, ARAP2, MCM8, ADH1B, UBXN8, ANO2, MAN1C1, TNFSF18, RASAL2, DLG2, KIF24, DOCK3, SLC16A10, RPS6KA5, CMPK1, CNTN6, KLF13, ANKRD17, TCF7L2, NCOR1, TERT, GALC

Column: CTM2-15-e70424-s001.pdf-19-GTF2I_intron
Genes (56): SYNE2, BMPR2, COL15A1, ZNF516, THAP8, LONP2, HTR2A, SRGAP1, SHISA9, LRP1B, TWSG1, ZNF354C, ATP6V0A4, PLEKHA6, KSR2, NEDD4L, TMEM272, KMT2B, COL23A1, GZF1, SIM2, LRRCC1, BSN, NPAS3, DENND5A, SELENOH, OSBPL5, RBP4, CDH4, BLTP1, MECOM, PRKACB, ALDOB, BNC1, MCCC1, TMEM41B, TONSL, TATDN2, PRR16, TBCK, ADGRL3, LITAF, KLK10, APOA2, TNFRSF13B, ARNT, RIMS1, MON2, SNRK, FBXO36, ACVR2B, TENM1, DCTN2, EEA1, MIX23, AGBL1

Column: CTM2-15-e70424-s001.pdf-21-Unnamed_0
Genes (18): AASDH, CNTN3, CDH13, TCAF2, ROS1, THOC1, PPP4R4, NEDD4L, NRG1, ALB, KMT2B, KDR, MAGI2, MYO7A, SPOCK1, PROC, GRK4, TERT

Column: CTM2-15-e70424-s001.pdf-22-Unnamed_1
Genes (32): RALGPS1, CHIC2, KMT2B, EVPL, SLC8B1, NCAN, CFAP221, ZNF48, NTM, TERT, CCNE1, TRRAP, PRKCA, MYO1D, LRFN2, TDO2, MYO7A, TPCN2, RORB, RBM25, PRDM16, METAP1, CES5A, EVPLL, TM6SF2, UQCRQ, NBAS, CGN, UPF3A, GLRA2, DPYSL3, DHCR24

Column: CTM2-15-e70424-s001.pdf-23-CCNE1
Genes (16): C8orf34, PLCL1, SPIRE2, TERT, KCNIP4, STAU1, GLS2, CYP4A11, PDE4D, PRUNE2, RALGAPA1, GRM7, SENP5, KMT2B, SPTLC3, INPP4B

Column: CTM2-15-e70424-s001.pdf-24-Unnamed_0
Genes (21): DOCK9, DIXDC1, ZFYVE1, KDM6A, ASB12, EIF1AX, EVPL, GLT1D1, AOAH, VIPR1, TOM1L2, IGSF21, SLCO1B3, CREB3L3, PPEF2, TCF12, C2CD2L, TERT, PAXIP1, CYP2C19, EVPLL

Column: CTM2-15-e70424-s001.pdf-25-Unnamed_0
Genes (39): PDE11A, TERF1, SRSF8, CHML, TERT, OCIAD1, EYA3, GCHFR, KCNB2, BBX, BCL2L2, STAC, SRPK2, BIRC3, LHFPL3, CTNND2, KMT2E, CDC42EP5, KIF3C, MUC16, MGMT, MAPK1, ITPR2, APC2, PITPNC1, TMC8, FN1, LAIR2, FLVCR2, KMT2B, SESN3, IRAK2, AXIN1, CNTNAP3, KLF13, PARK7, GRID2, TENM2, IRF2

Column: CTM2-15-e70424-s001.pdf-26-NCF1
Genes (31): TERT, KMT2B, PDGFRB, PDGFB, ALB, PDE6D, STAT1, TCEA3, LRFN2, PPP1R12C, PCMTD2, FN1, ZMIZ1, SCARA3, STXBP4, ORM1, ME1, NEDD4L, SLBP, NTRK2, ST18, GATM, ADH1A, SYT12, SFXN5, ADGRF5, CIRBP, ATP2A1, SMOC1, THRAP3, TRIML2

Column: CTM2-15-e70424-s001.pdf-27-hTERT
Genes (21): PBX1, KMT2B, PLCL1, XKR4, SENP5, INPP4B, GRM7, CYSLTR2, TCF25, MTHFD2L, ABI3BP, STAU1, ASTN2, CLPTM1L, PRUNE2, GLS2, MSI1, VPS36, SPTLC3, ROCK1, PDE4D

Column: CTM2-15-e70424-s001.pdf-28-KMT2B
Genes (24): PRDM16, SLC25A32, NTRK3, CCNE1, XKR6, CYP4A11, C8orf34, SENP5, ADAM32, KMT2B, SPATA9, KLF13, SGK3, RALGAPA1, VWDE, RABGAP1L, CGN, GLRA3, GABRB3, ZNF83, SREK1IP1, SRRM4, RSPO2, LARP4B

Column: CTM2-15-e70424-s001.pdf-29-Unnamed_0
Genes (25): CCNE1, KCNQ4, NBAS, ACBD6, KMT2B, FABP4, EVPLL, SENP5, NCAN, ARID1B, CCSER1, HTR2C, DMD, ROCK1, EBF3, PRPSAP2, DCUN1D4, MYOM1, GAS7, MYH13, RBM25, SLC8B1, HAPLN4, MAP2K3, CDYL

Column: CTM2-15-e70424-s001.pdf-30-ANK3
Genes (43): PWWP3B, MSI2, ADARB2, PRDM2, FANCD2, DEFB132, ANK3, SP5, ATRNL1, HGSNAT, SLC6A3, MYO9A, ALPK2, CCNA2, AHDC1, FAS, TERT, CDK12, RAI1, RDH14, BTAF1, RBMS1, KRT32, NRG1, PRKDC, BBS2, CCNE1, GATA6, SLC26A5, AIP, REEP3, MAP2K4, SLC39A1, GDF6, DRC8, ACSM6, ZNF827, CYP2C8, RPS3, POLE2, RIDA, LIPF, ICE1

Column: CTM2-15-e70424-s001.pdf-31-TERT
Genes (35): ALB, ANK1, UBAP2, CRADD, GTF2E2, TNFAIP3, TOX, TRAM1L1, DNAH17, ZNF607, ADAT2, ZDHHC11, FOXG1, RGS20, TMEFF1, GATM, GOLGA7, SHISA6, CTNNA2, ME1, TG, SAMD12, PEMT, SHF, PLPBP, TUSC1, USP6, SYT12, TERT, SLC47A1, TRDN, FN1, HDGFL2, UNC5D, MPPED1

Column: CTM2-15-e70424-s001.pdf-32-KMT2B
Genes (32): PCMTD2, XRCC4, DNAH14, ADGRF5, TERT, MTA3, MEMO1, SNTG1, FRYL, GLRA1, ALB, PREX2, SERGEF, NOG, STAT1, PCK2, STXBP4, MGRN1, RBM47, PLEKHG4B, ST18, GABRB2, SASH1, KMT2B, KCNJ6, PHF21B, ZNF507, NPBWR1, GAD1, STX8, PLXNB2, KCND2

Column: CTM2-15-e70424-s001.pdf-100-PTPRM
Genes (50): AIP, ZNF595, C1orf94, ROCK1, CCNE1, AGBL4, SCO1, NF2, SON, GATA3, DCC, TGM2, HGF, CCNA2, DDX3X, PCDH11Y, TERT, RAPGEF5, EYA1, DISP1, PARP6, FN1, ZNF699, KRT32, CDH12, MARCHF8, PTPRD, PHACTR4, MACROD2, DTNA, ZC3H3, KNG1, MAGI2, HS6ST3, RALYL, ATRNL1, EEF2KMT, COP1, XK, WWOX, CAMK1D, CNTNAP1, IL23R, FAS, KMT2B, CWH43, AR, AHCYL1, CSMD3, ADPRM

Column: CTM2-15-e70424-s001.pdf-101-NA
Genes (18): CCNA2, SYNPR, TRIP12, BBS7, STK39, VGLL3, NADK, CACNA2D3, SLMAP, ZNF141, REST, STAG1, NOTCH2, XK, SHROOM3, IQSEC1, PAX3, PRSS50

Column: CTM2-15-e70424-s001.pdf-102-Unnamed_0
Genes (6): SIMC1, CTDSPL, CTNND2, XK, SLC12A7, TERT

Column: CTM2-15-e70424-s001.pdf-103-TERT
Genes (28): KDM4C, PPP3CC, CTNNA2, ANKRD18A, FGFR1, CDK14, TERT, KMT2C, PLAG1, DAB2IP, UNC5D, TJP2, RECK, ZMAT4, PHLDB2, KLRG2, TOX, CIBAR1, AOPEP, CDKN2A, UBE2H, SPATC1, XK, PSKH2, AGO2, CALCOCO2, ZC3HC1, ADCY1

Column: CTM2-15-e70424-s001.pdf-104-ZNF618
Genes (16): XK, GLI1, FOXO1, CCDC91, GRIA4, KMT2B, PGM2L1, JHY, ANO1, SDS, FUT8, PRORP, BET1L, LIPA, IQSEC3, FAR2

Column: CTM2-15-e70424-s001.pdf-105-Unnamed_0
Genes (21): STX8, CIB3, ASTN2, SHISA6, FASN, PIK3R5, GPATCH8, LGI4, ZBTB32, NTRK3, CCNE1, XK, SLC47A2, AKAP10, PRDM7, RELB, APBA2, KMT2B, DNAH9, DRG2, PARD6G

Column: CTM2-15-e70424-s001.pdf-106-Unnamed_1
Genes (8): SNRPN, RALGAPA2, DOK5, TERT, PHEX, XK, RBM41, PDXK

Column: CTM2-15-e70424-s001.pdf-107-TERT
Genes (42): BHMT, ITIH3, TENT5B, SYT14, ADAM12, ZNF622, ALB, SORBS1, HPX, TERT, CFHR5, SERTAD4, PREX2, SMIM12, U2SURP, PDLIM1, APOE, ADRA1B, FGB, TMT1A, RPS25, KNG1, TMEM200B, SRPRB, FGA, SATB1, AFM, ZDHHC6, GORASP2, CCNE1, ZBTB7A, SS18, ARAP2, PDE4DIP, THOC1, SERPINA10, KMT2B, MELTF, RRBP1, SCFD2, SERBP1, NTPCR

Column: CTM2-15-e70424-s001.pdf-108-ZNF622
Genes (53): TERT, CCDC112, PLCXD1, RB1CC1, SLC24A2, PKP4, TFAM, LRATD1, SUPT20HL2, UGT2B4, SEL1L, GALNT14, TUSC1, SYNJ2, KCNB2, TIAM2, TUNAR, RBSN, SOX5, PHIP, CSF3R, TMEM14A, NPAS3, RNF220, SCD5, ZMIZ2, SLC6A3, TCF4, NEIL2, OR2AE1, SNX6, SLC10A1, ICE1, OR4C46, NOBOX, PARP4, CNBD1, CREB3L2, CWH43, MBD5, METTL8, CHRM2, GOLM1, GPR78, NNT, ZFR, LMBRD1, MED27, CNTNAP3, ZNF595, ETNK2, PDS5B, KCNU1

Column: CTM2-15-e70424-s001.pdf-109-TEC
Genes (80): CEBPB, ASIC2, CRISP2, AP3B1, COL5A2, FAM78B, AGMO, CLNK, CDH11, BCKDHB, GPC5, GALNT2, CYLD, CDH13, CDCA7, COL15A1, DHX15, COG2, CNNM2, DNAJC16, ARSJ, FGFR4, DACH1, CBLB, GNPDA2, CCDC85A, DPYD, FAM170A, DDOST, FBXO11, BNC1, DCDC1, ATP6V0A1, DEFA5, BAIAP2, SAMTOR, ADGRB2, FMN1, GALC, GIGYF2, CACNA1A, BCL11A, BRMS1L, ATP9B, TMTC2, AKAP7, EYA1, AMFR, CDH12, ADAMTS17, ANO4, GC, APOL4, ADGRF1, FMN2, AGMAT, ELMO1, BHLHE40, NALF1, FASLG, EFR3A, CYP4X1, CROCC, COL21A1, COBL, CNNM3, CYB5R4, FGD3, CD244, GOLGB1, GABARAPL1, EFCAB5, PRMT2IP, GPR6, GALNT13, CTNNA2, CDH23, BCAS3, CTDSP2, DCDC2C

Column: CTM2-15-e70424-s001.pdf-111-NBPF1
Genes (72): TENM4, SLC67A1, SLC24A4, TFAP2C, NISCH, PTPRO, PRR16, PCLO, SPG11, PDZRN4, NRK, SNX7, SYNDIG1, SLC25A42, RAB19, SLC39A11, OR4C46, NFYC, QRFPR, TPK1, TMED8, TRPM6, TSPAN7, ROBO1, PPM1B, SLC4A4, TMEM135, TXNL1, SFSWAP, UBE2O, PAG1, NOD2, NTNG1, TMEM254, SBF2, SUPT3H, SUCO, SMIM13, PLA2G7, SHC3, POMP, RFX3, RPRD1B, PNRC1, SOX8, TMTC2, SYT1, SLC28A3, SLCO4C1, OBSL1, PMCH, SPRY3, USH2A, RAB3C, SYNE2, NDST4, SIRPG, TYR, PCYOX1, PDZD2, UNC13C, NCOR2, PDE10A, PSD3, TTC23, ST8SIA2, SMAD9, TEX10, NCKAP5, PLXNA4, SEMA6B, PLEKHA7

Column: CTM2-15-e70424-s001.pdf-112-VAMP7
Genes (47): FATE1, ZNF446, NUCKS1, CLK1, RPAP3, PLEKHG4B, AHRR, OPCML, VWA5A, EPHA2, C11orf87, OSMR, XKR4, ST8SIA4, FSTL5, NPTX1, GAREM2, CFAP92, MTUS2, DENND1B, VIT, ZNF423, ZNF831, PTPRN2, XYLT1, USP25, SEC23IP, WDR27, USP53, TERT, CNGB3, VPS13C, CUL5, SUDS3, CLPTM1L, PELO, ZNF827, YEATS2, COL6A5, DSC3, FIGN, DOK5, OXR1, CNTNAP4, C14orf39, YPEL2, ZNF516

Column: CTM2-15-e70424-s001.pdf-113-ERC2
Genes (62): ANKRD18B, MYOM2, ANGPT1, MRPS15, LRP12, PDCL3, PPP2R2C, MEGF11, CAMK4, RAB21, MLLT3, AP2B1, MED9, NFX1, PITX2, GORASP2, YIPF7, TRHR, BMP2K, RCVRN, GDAP1, NUDCD1, PPP2R2B, FSTL5, GNRHR, ACBD5, DOK6, C14orf132, CDH17, EPHA7, ALB, PSKH2, ZNF391, CHRNA9, NALF1, CYP4F8, CYP20A1, HGSNAT, PLEKHG4B, CTBP2, GARRE1, GPAM, NECTIN1, SALL3, OPRM1, GABRB3, FAM53A, FBN2, ANO3, ADGRB3, CRYL1, DEPTOR, TERT, MTSS1, ST18, APCDD1L, SLCO1A2, CYP2C18, PLPP3, RALYL, GSDMC, NCEH1

Column: CTM2-15-e70424-s001.pdf-114-PRKD1
Genes (41): CACNA1E, KHDRBS2, OR2M2, PPL, NMRAL1, KHDRBS3, HEATR1, CDC42EP4, MYLIP, MARCHF1, ARNT, NPNT, PRMT2, SPAG6, KANK4, GABRE, PHACTR4, PDHA2, DUSP23, CDH22, MLLT3, MAPKAP1, PPARGC1A, ZNF595, NUGGC, RAD23B, NFIC, DPP6, PRODH, SYVN1, TMOD2, CCNE1, MTERF3, APOA1, HS6ST2, PGBD2, RHBDD1, PRKCQ, REV3L, TERT, SPECC1

Column: CTM2-15-e70424-s001.pdf-115-LINC01360
Genes (41): APOBEC3H, VMP1, NDST3, SUPT3H, DOK5, UBR5, MMP16, C1orf21, OR4C46, INO80D, ARHGEF3, CNOT4, VAV2, FSCB, ZNF100, LGR5, PLAG1, MS4A7, CWH43, GTF2I, TP53INP1, AP3B1, RASA3, TCF12, TOM1L2, MAP7, HGSNAT, FSTL5, TRIOBP, RAB23, POTEA, TERT, CLVS1, PPIE, FRA10AC1, EXOSC9, PGBD5, SORL1, NRG1, COBLL1, SDC2

Column: CTM2-15-e70424-s001.pdf-116-SYNJ1
Genes (46): FOXO1, ZNG1E, CAMKMT, TMEM114, PIGL, VPS37A, PRKDC, MAP2K2, OR1E1, EPHA4, RAD51B, TTC28, ADAP1, ASB18, TERT, ASIC2, CTNNA3, KCNH5, PARD6G, HGSNAT, HS3ST3A1, RAB11FIP1, TPTE, NPR3, CPT1C, GDA, POM121, BRMS1L, ZC3H18, WDR7, C8B, EIF3M, CHEK2, CYP2C9, ANO3, DNAJC19, PRDM9, ME3, OXR1, KMT2B, ARHGEF38, CIMIP1, EDN1, DDX18, TRPS1, MOB1B

Column: CTM2-15-e70424-s001.pdf-117-PARM1
Genes (45): CDH10, RALYL, FRMPD1, RPRM, ZNF568, EYS, ZFAT, MRPS30, FLRT2, ALG10B, SLC12A7, KMT2B, AR, SLC12A2, ARFGEF1, TECPR1, TEX2, HNF4A, ANAPC1, STX8, CNTNAP2, OTC, HGSNAT, TEKT3, HCAR2, HBS1L, ZSCAN5A, SETD2, CNTN5, OR10A7, SYT13, PDE11A, TERT, DUSP6, ZDHHC11, TTK, LRBA, PDZD2, OSBPL10, MAT2B, WDR72, CALD1, SH3RF2, WDR70, MARCHF11

Column: CTM2-15-e70424-s001.pdf-118-C1orf106
Genes (53): SPCS3, ARHGEF38, MFN2, SYT13, LRRIQ1, REV3L, CXCL5, ETV5, PDZD2, TERT, BAZ2B, SPOPL, TJP1, ISM1, CYSLTR1, SGCD, SND1, CAPN10, WDR93, ZNF317, SGCG, SLIT2, POU3F4, HGSNAT, PFKFB2, ZFAT, NCKAP5, KCNMA1, MTHFD2L, LMO1, KCNJ12, FRMPD1, POTEA, CXADR, NF2, NRXN1, GRXCR1, HK1, IGFBP1, FUT8, LTBP1, LRBA, CRAT, MCC, ANKDD1B, RPS12, MARCHF11, DAW1, DNAJC19, HCN1, VPS13A, PIGL, MSRA

Column: CTM2-15-e70424-s001.pdf-119-TJP1
Genes (43): AGAP1, CNTN4, MAEA, MKKS, KCNT2, FAR2, FOXN2, COL27A1, PTCHD4, B3GLCT, NCOR2, BMAL1, AMZ1, IGFBP3, CBLB, HMX1, APBA2, GATAD2B, SGCZ, ELP3, OPHN1, SMAD2, SLC17A1, RAP2A, KIF21B, TSN, LATS2, TERT, EYA1, CRKL, MDGA2, UNC5D, PLOD2, SFXN4, GRIK2, KDF1, PABPC4L, GBE1, DNAH10, DMC1, NTM, HTR1A, ENPP4

Column: CTM2-15-e70424-s001.pdf-120-SAP18
Genes (52): SETMAR, USP8, ANKH, ADAMTS6, COMMD10, CHTOP, TRIM9, TRHDE, CDKL2, SLC25A45, CHODL, C11orf87, NRXN1, BRIP1, ADGRL3, STEAP4, TERT, LRMDA, FBXW7, INTS13, PLEKHG4B, NMBR, ZNF717, STX12, ARL5B, COPRS, EDIL3, AUTS2, SLC25A12, TMEM266, KCNK1, CCDC91, CHD1, MACROD2, CORIN, ARAP2, TRIM58, AP2S1, MMP16, STXBP6, TAOK3, CSMD3, CEP135, SETD2, YWHAB, EGFR, TRPM3, SMARCA2, OTUD7A, CALN1, TBX3, GRID2

Column: CTM2-15-e70424-s001.pdf-121-CRYM-AS1
Genes (41): FEM1C, NDUFS4, FGF4, FRZB, NYAP2, ITPR2, MTIF3, DTWD2, KLHL5, LEUTX, DMXL1, MAP4K4, FBXO15, MIS18BP1, FAT2, DEPDC4, MAP3K1, MED13L, NRG3, GPC5, MYEOV, DDX11, FGF19, DIAPH2, CTNNA3, CRACD, JCHAIN, ECHDC2, FUT9, KEAP1, FASTKD2, GPR19, KCNMA1, PDS5A, NOL9, KLF5, HELZ, PCDH1, HTR1A, FGGY, NSMAF

Column: CTM2-15-e70424-s001.pdf-122-PELO
Genes (57): ZNF277, ELOVL4, STX11, BARX1, SLCO1C1, SCEL, AMPH, MYO9A, TRIP13, KCNH8, ELAC2, IRAG1, VPS50, SPSB4, SATL1, RPS24, DNM1, CCNE1, SOS2, NRG1, SLC22A11, ITCH, PARD6G, PTPRE, MAGEC2, TRIM59, USP50, UTP20, WT1, SYT1, C6orf141, ZFPM2, SLC12A5, TNFSF4, PELO, IRX1, SHISA3, RBM46, FBXL7, TERT, PLPP1, KCNQ2, TRIM44, LGR5, SPRY3, THBS2, AHCY, RHPN2, TECRL, SLC4A4, MTO1, DCD, TPCN2, MMUT, POC5, ADAM18, MIB1

Column: CTM2-15-e70424-s001.pdf-123-SEL1L3
Genes (58): ALDH1B1, CCDC59, GRIP1, KIF4B, ITSN2, GRIA3, PLCXD3, NRSN1, ADCY8, MTG1, TERT, USP47, NPAS3, PRR5L, CACNB2, SPCS3, CA10, HMCES, ALCAM, GRM7, SHISAL2B, ERCC6L2, KCNT2, DUSP10, COPRS, C1QL2, H2AC17, CSMD1, FOLR1, FAM81A, MACROD2, MRPL48, DPY19L2, CHRNA5, NID1, ENOX2, ASCL4, ARHGAP1, MED13L, ADCY1, PIWIL2, KCNU1, OR2B2, IQCN, DRC3, CPD, KITLG, CNTNAP5, TEX10, BCAS3, ABCA13, PARD6G, CMIP, ELOVL5, DSC3, LNPK, LTBP2, CSMD3

Column: CTM2-15-e70424-s001.pdf-124-PLEKHS1
Genes (58): HGSNAT, EGF, TPTE, RTN3, CCNA1, WDFY2, TUBA1C, TMEM266, ANKRD50, PLOD2, PRPF39, E2F7, WASF3, RIT2, CAMTA1, MARCHF1, TFEC, COL22A1, CLSTN1, CEP128, GBA3, EIF3H, LHPP, ST18, PTPRB, CACNB4, SRRM4, RABGAP1L, MCTP2, SUCO, SLC30A8, HMCN1, ABCC12, PMCH, UNC79, REV1, RFX2, BPGM, ST6GALNAC5, XPNPEP1, ATN1, PPP6R2, IP6K1, ROR1, ADGRD1, TFCP2L1, DAPK1, DCHS2, UEVLD, GNPDA2, TBCD, NALF1, FRG2B, GREB1L, LUZP2, TERT, PSMD12, CCNG1

Column: CTM2-15-e70424-s001.pdf-125-LOC100420587
Genes (49): PRR16, SPINK14, TTC8, LGSN, ZFP69B, PRKD1, PRKG1, PIK3R6, ZNF114, ZNF714, CACHD1, RALYL, MMP16, PRIM2, SHOX2, PMAIP1, POLI, ANKH, NKD2, KLHL32, MIPOL1, NRBF2, FOXN3, OR4C46, MOV10L1, ROBO2, CCNE1, NAV3, ACTL7B, EPHX1, TNIP2, RPS6KA3, TMX3, FTCD, GALNT7, SPIN4, SYNE1, PGBD2, TERT, LRRC7, CRIPTO3, PLCB1, MRAP, SULF1, CFAP299, NWD2, TARBP1, OR4A47, DNER

Column: CTM2-15-e70424-s001.pdf-126-NOTCH2
Genes (56): SH3PXD2B, SCUBE2, HTR2C, MED13, GPAT3, JADE3, TTC6, NCOA2, MON2, OCLN, ASB2, EDARADD, NOS1AP, SNAPC4, SEMA3E, ARHGEF9, CDH18, PBX1, AOPEP, DRC1, PRRC2C, CTTNBP2NL, DTYMK, CBR4, RYK, MIPOL1, HNRNPD, KALRN, ACTRT2, ARL4A, GHITM, PKIA, ABLIM3, TRMT9B, HSPA8, BACE2, ADGRL2, RASEF, DAB1, HGF, NRAP, RICTOR, HS6ST2, IPO5, MTMR7, TNR, CCNE1, UBXN10, TMEM17, GBA3, IL1RN, MAB21L3, HSPA9, CDH9, DOK6, DIRAS2

Column: CTM2-15-e70424-s001.pdf-127-MIR8081
Genes (52): HGSNAT, HS3ST3A1, TERT, CADM1, ACACB, SMYD3, ANKRD36C, RABEP1, PTCH1, SBF2, PLEKHM3, GRM8, MTRR, METTL16, TRAPPC11, SLIT1, BAGE, SLC8A1, SV2C, FTL, SNX16, KCNC2, KIAA2012, PGBD2, VAPA, CFH, OR4C46, TMEM18, ITPK1, PHACTR1, SUMF1, CFAP96, GCFC2, ZNF676, DOCK4, ZC4H2, SLC6A1, TIMM23B, CCNY, PPP2R2B, KMT2B, RNF122, LRP1B, FRG2B, POU6F2, FOXN2, ANK1, RAB11FIP4, TFCP2L1, C8orf34, SLITRK6, CSMD2

Column: CTM2-15-e70424-s001.pdf-128-ALOX12_ALOX12-AS1
Genes (48): ZNF326, PRCP, KHDRBS3, MUC7, TLL1, SOX5, IQCF3, KCNT2, CPS1, BNIP3L, E2F7, SPINK8, RUMY2, NXPH1, NKAIN3, NCKAP5, DIP2B, PLEKHG4B, HNRNPA3, FAM117B, SRGAP2, C10orf90, ASGR2, NCAM1, BAP1, ZDHHC11, ATRN, TMCO5A, TERT, PRKDC, FOXF2, KMT2B, ARB2A, MPPED2, AHRR, AGMO, OR4Q3, CCSER1, DUSP26, ZNF572, KLHDC7A, CACNB2, DDX18, SEMA3E, RSPO3, HGSNAT, SNCA, ATXN1

Column: CTM2-15-e70424-s001.pdf-129-C1GALT1
Genes (51): MCF2L2, ZDHHC7, XRRA1, PRDM11, MAP3K7CL, NFIB, GFRAL, SERPINF1, CPAMD8, FITM2, KEAP1, PDS5B, POM121, CHD9, TERT, GSE1, CCNA2, CRISPLD2, NLGN1, DPYSL2, P2RX2, GPX5, ARPP21, OTUD7A, PLEKHG4B, GDF15, PRKCA, EML1, PHACTR3, ST13, ZNF595, DPP10, ECH1, TLN2, OPRK1, PGBD2, CTNND2, HHIPL1, PLA2G4A, ALB, ST6GALNAC2, THSD7B, IGF1, H2AZ2, SALL1, PITRM1, DLG2, ADAMTS9, C21orf58, HGSNAT, CD180

Column: CTM2-15-e70424-s001.pdf-130-RNA5-8S5
Genes (51): TBC1D21, FN1, APPL2, PITPNB, KCNT2, DPP6, EIF3E, IPO5, ADGRV1, BMP1, BRCA1, CDK14, OCLN, HLF, TMTC1, TIAM1, CHMP4C, ADH1B, PTP4A1, APOA4, PIAS1, SOD1, BRCA2, CPNE4, LMBRD2, PGBD2, RIPOR1, RAD54L2, COX10, FBXO15, RPTOR, ANKIB1, LGR6, CDRT15, NAALADL2, ZNF595, KYNU, SUGCT, MEI4, ZPLD1, RSPO2, SLC35F1, TBX22, HES2, EPHA4, NRG1, KIF16B, CTNND2, PLEKHG4B, TERT, DCBLD1

Column: CTM2-15-e70424-s001.pdf-131-EPHA4
Genes (55): HEATR6, CLXN, SRRM4, CADM2, PDGFC, WDFY1, THRB, KCNQ3, ANKRD17, HDAC4, CCDC57, SGCD, MBL2, AKAP9, PIP4K2A, PARD3, DHDDS, TRA2A, UBE4B, TANC2, MTUS2, FAT3, SFMBT2, MAST2, SPDYE3, AGBL4, HSDL2, GABRB2, TGFB2, OR5P3, P3H2, RBM33, CORO2A, HADH, RGL1, KMT2B, KCNJ16, NKAIN3, CACYBP, DOK5, INPPL1, NRG2, ESRRG, ING4, FN1, TERT, SEH1L, GSG1, IRAK3, TPTE, CDK15, PRKN, MAP2K3, UTRN, LRP6

Column: CTM2-15-e70424-s001.pdf-132-PUM1
Genes (29): CPA6, BTAF1, TNPO3, TPPP, SMARCB1, SEMA6B, CCNA2, PRKAR1B, TEKT3, ADD1, KMT2B, MAST4, SEMA3C, PLXDC2, DOK5, AGBL4, REXO1, RGS12, FYB2, STAT4, RB1CC1, THSD4, HS6ST3, TERT, EML4, KIF26B, FSIP2, ADAMTS6, ZMYM4

Column: CTM2-15-e70424-s001.pdf-135--
Genes (31): JOSD2, MECOM, ITGAD, SPAST, CCNA2, CCNE1, FDFT1, DDX18, IL6, TECRL, TEAD1, TERT, NCOR2, MACF1, CMIP, GALNTL6, TTLL9, GLI2, PROSER3, FN1, CDK15, NABP1, DIAPH3, KMT2B, COXFA4, DOK5, KCNH1, CLDN10, VRK2, COL6A2, FOXI2

Column: CTM2-15-e70424-s001.pdf-142-Unnamed_0
Genes (15): NSUN7, ITGAM, MATN2, XPR1, PLCB1, ATXN1, C11orf24, HFM1, NRG3, SIRPG, KCNJ16, CCDC178, SACM1L, TRPM6, CPNE4
